Paper: PMC9309293
Source: Rummagene, which extracts columns of genes from supplementary tables. Genes are given as human symbols even where the study used another organism, and not in the table's order.

Column: dddt-16-2325.nxml--Common_Name
Caption: PTK2, KDR, and PRKCZ as the top 5 proteins targeted by the P5 compound (**Table 2**)  Protein Target Prediction Results of N-Phenyl pyrazoline 5 Using SwissTargetPrediction PlatformEGFRERBB2PTK2KDRPRKCZ
Genes (5): EGFR KDR PTK2 ERBB2 PRKCZ
